Source: Rummagene, which extracts columns of genes from supplementary tables. Genes are given as human symbols even where the study used another organism, and not in the table's order.

Genes (84): ABCA10, ABCA13, ADGRB1, ADGRV1, AK7, BCAN, CDH18, CELSR3, CHD9, CHST15, COL24A1, CSMD2, CSMD3, DCAF6, DCHS1, DCHS2, DLGAP1, DMRTC2, DNAH14, DNAH5, DNAH7, DYTN, ELL, FLNA, FSIP2, GLI3, GRIN2B, HERC2, HMCN1, HRNR, HUWE1, HYDIN, IL17RA, IL7R, KCND1, KCNH5, KCNMB3, KMT2C, KRTAP4-7, LAMA5, LRP1B, MAGEA11, MAP1S, MED12, MED12L, MUC16, MUC4, MYH1, MYO15A, NCF4, NDST4, NECTIN3, OR8D1, OTOGL, PCLO, PIKFYVE, PKHD1L1, PLXNB2, PSME4, RB1, RBM47, RSF1, SCN10A, SCN1A, SCN9A, SDK2, SH3KBP1, SLC17A4, SPATA31D1, SPOCD1, STAB2, TENM1, TENM3, TERB1, THADA, TMEM132D, TMEM168, TP53, TTN, UNC13C, XIRP2, ZAN, ZNF587B, ZNF831
Column: 41467_2021_24677_MOESM4_ESM.xlsx-S1_LMS_SNV-Supplementary_Data_1_Most_Recurrent_Non-Synonymous_Point_Mutations_in_LMS
Caption: Supplementary Data 1-11

Genes (6): ATRX, MUC4, NBPF1, NSUN5, RB1, TP53
Column: 41467_2021_24677_MOESM4_ESM.xlsx-S2_LMS_Indels-Supplementary_Data_2_Most_Recurrent_Non-Synonymous_Indels_in_LMS
Caption: Supplementary Data 1-11

Genes (43): AGAP1, ANK3, ARID5B, ATRX, ATXN1, BNC2, CACNA1A, CACNA1C, CDH23, CNBD1, COL4A1, COL4A6, CSMD1, DCC, DCP1B, DLG2, DMD, DPP10, ELF1, EYS, FAF1, GPR158, IL1RAPL1, IMMP2L, INPP4B, LSAMP, MACROD2, MAGI2, NTN1, PALLD, PARD3B, PDE4D, PRKG1, PRKN, PSPC1, PTCHD1, PTEN, PTPRT, RBMS3, SGCD, THSD7B, TMEM132C, TP53
Column: 41467_2021_24677_MOESM4_ESM.xlsx-S3_LMS_SV-Unnamed_2
Caption: Supplementary Data 1-11

Genes (42): ADGRL3, AGAP1, ANK3, ARID5B, ATRX, ATXN1, BNC2, CACNA1C, CDH23, CNBD1, COL4A2, COL4A5, CSMD1, DCC, DLG2, DMD, DPP10, DSCAML1, EYS, GABRB1, GPR158, IL1RAPL1, IMMP2L, INPP4B, LSAMP, MACROD2, NTN1, PALLD, PARD3B, PDE4D, PRKG1, PRKN, PSPC1, PTCHD1, PTGDR, PTPRT, RB1, RBMS3, SGCD, THSD7B, TMEM132C, WRAP53
Column: 41467_2021_24677_MOESM4_ESM.xlsx-S3_LMS_SV-Unnamed_3
Caption: Supplementary Data 1-11

Paper: PMC8302638
